Paper: PMC10739805
Gene lists read by software from the paper's tables and supplementary files (Rummagene). Names were converted to human gene symbols, whatever the organism studied; row order is not kept.

Column: 42003_2023_5668_MOESM4_ESM.xlsx-Geneset_list-Unnamed_1
Caption: profiles of 408 muscle invasive and/or metastatic urothelial bladder carcinoma samples from the TCGA (TCGA-BLCA)**2**  Supplementary Data 2
Genes (200): MMP1, IL6, COL8A2, MAGEE1, CCN2, CALD1, PCOLCE2, MFAP5, PDLIM4, PMP22, LOXL1, IL15, GJA1, HTRA1, ABI3BP, MMP14, COL5A1, ECM2, GADD45A, IGFBP2, IL32, MMP2, CDH6, ADAM12, COMP, THBS1, FZD8, AREG, SCG2, CAP2, VCAM1, TGFB1, SPOCK1, DAB2, MYLK, NTM, ENO2, CADM1, COLGALT1, GLIPR1, VEGFA, EMP3, COL4A1, SFRP1, FLNA, CCN1, RGS4, P3H1, COPA, VEGFC, FOXC2, LAMA3, TNFAIP3, DPYSL3, COL6A3, VCAN, COL6A2, SLC6A8, COL1A1, FMOD, PTHLH, APLP1, TNC, SAT1, FBN1, FUCA1, ITGA2, PRSS2, PLOD3, CXCL1, NID2, THY1, SGCB, CALU, CDH11, MSX1, MATN3, CDH2, FBLN1, COL16A1, SERPINH1, JUN, ITGAV, TNFRSF11B, PPIB, FGF2, IGFBP4, BGN, THBS2, GEM, FERMT2, OXTR, ELN, GPC1, ITGB3, ITGA5, GADD45B, COL12A1, VIM, GREM1, MXRA5, FN1, SGCD, SNAI2, NOTCH2, FSTL1, CXCL12, FBN2, SPARC, RHOB, SFRP4, WNT5A, DCN, LUM, LAMA1, BDNF, COL11A1, FBLN5, MATN2, PLAUR, MGP, CXCL8, LAMC2, BASP1, SPP1, SERPINE2, SNTB1, SGCG, COL5A3, MCM7, SDC4, GPX7, TGM2, CRLF1, BMP1, LOX, TGFBI, COL5A2, CAPG, TPM4, LOXL2, ANPEP, TIMP1, FAP, TFPI2, PLOD2, TIMP3, SLIT3, SDC1, PTX3, PCOLCE, NNMT, PRRX1, NT5E, ITGB5, DST, COL3A1, COL7A1, CXCL6, MYL9, TPM1, LGALS1, FAS, PLOD1, POSTN, ACTA2, EDIL3, CD44, COL1A2, PMEPA1, FSTL3, DKK1, PDGFRB, IGFBP3, SERPINE1, WIPF1, FBLN2, TPM2, SLIT2, TNFRSF12A, ID2, COL4A2, ECM1, CD59, LAMC1, PVR, ITGB1, LAMA2, GAS1, PFN2, MMP3, INHBA, LRP1, TAGLN, MEST, LRRC15, EFEMP2, QSOX1, TGFBR3, CTHRC1

Column: 42003_2023_5668_MOESM4_ESM.xlsx-Geneset_list-Unnamed_2
Caption: profiles of 408 muscle invasive and/or metastatic urothelial bladder carcinoma samples from the TCGA (TCGA-BLCA)**2**  Supplementary Data 2
Genes (150): ELOA, RNMT, SURF1, APRT, TYMS, CANT1, NUDT9, RBX1, DDB2, SSRP1, AGO4, NME4, BCAM, RAD52, PDE4B, POLH, VPS37B, AAAS, MPC2, POLA1, POM121, EDF1, CETN2, VPS28, GSDME, GTF3C5, GTF2F1, POLR1H, NELFCD, POLR2A, PRIM1, NT5C, POLR2K, ERCC3, TARBP2, ALYREF, UPF3B, POLR2I, AK3, RPA2, RFC3, DUT, DGUOK, XPC, GTF2B, TMED2, BCAP31, PDE6G, POLR2H, CMPK2, NFX1, VPS37D, POLA2, DGCR8, RPA3, NME3, POLB, TAF13, NCBP2, SEC61A1, GMPR2, RFC5, BOLA2, POLR2G, SDCBP, IMPDH2, NME1, POLR2F, POLR1D, TK2, ADCY6, GTF2H1, PNP, ZNF707, ITPA, BRF2, ERCC5, ELL, GTF2A2, GUK1, POLR3C, COX17, ERCC4, REV3L, STX3, MRPL40, TAF12, CSTF3, RAE1, SMAD5, NPR2, ADRM1, POLR1C, CLP1, CDA, TP53, USP11, GTF2H5, DCTN4, NELFB, ARL6IP1, HPRT1, NUDT21, SNAPC5, POLE4, RRM2B, SUPT4H1, FEN1, TAF1C, SF3A3, TSG101, ERCC1, MPG, CCNO, GTF2H3, TAF10, GPX4, RFC4, NT5C3A, SRSF6, POLR2J, UMPS, HCLS1, DDB1, RFC2, ZWINT, POLL, EIF1B, POLD1, DAD1, RAD51, POLR3GL, AK1, POLR2D, RALA, TAF6, POLD4, SAC3D1, NELFE, ERCC8, POLR2E, ADA, TAF9, POLD3, SUPT5H, LIG1, PCNA, POLR2C, SNAPC4, ERCC2

Column: 42003_2023_5668_MOESM4_ESM.xlsx-Geneset_list-Unnamed_3
Caption: profiles of 408 muscle invasive and/or metastatic urothelial bladder carcinoma samples from the TCGA (TCGA-BLCA)**2**  Supplementary Data 2
Genes (200): SLC2A3, ANXA2, SLC37A4, JUN, GPC1, PPARGC1A, GBE1, PFKP, MAFF, PLIN2, HMOX1, IDS, PGM2, SDC3, TGFBI, GALK1, LDHA, GPC3, CXCR4, NAGK, GAPDH, WSB1, LARGE1, B3GALT6, GCNT2, DUSP1, ENO1, ERO1A, CAV1, PPFIA4, BGN, TNFAIP3, ALDOC, SAP30, ATF3, ENO3, PGF, S100A4, GAPDHS, VLDLR, CCN5, ISG20, HSPA5, EXT1, IGFBP3, BCAN, HK2, LOX, SCARB1, KIF5A, CITED2, RORA, BHLHE40, HAS1, CAVIN1, ATP7A, EGFR, AMPD3, MXI1, LALBA, DDIT3, BRS3, NR3C1, TKTL1, F3, RBPJ, DCN, GPI, HOXB9, HEXA, FOXO3, ANGPTL4, PGM1, TPBG, PGK1, NFIL3, NDRG1, XPNPEP1, EFNA3, GAA, NEDD4L, PDK1, PGAM2, CDKN1B, PKLR, DDIT4, ALDOB, GLRX, STC2, PRDX5, MT2A, IGFBP1, HDLBP, JMJD6, SULT2B1, UGP2, STC1, GCK, FOS, KLHL24, MIF, CHST2, PFKFB3, PYGM, SELENBP1, IRS2, PLAC8, EDN2, CAVIN3, ETS1, HS3ST1, PCK1, ERRFI1, TPD52, VEGFA, KDELR3, TMEM45A, PPP1R3C, SDC4, VHL, PIM1, NDST2, ENO2, ZNF292, CDKN1A, CCN2, SLC2A5, COL5A1, CA12, ACKR3, LDHC, IER3, BNIP3L, AK4, FBP1, CSRP2, NOCT, CASP6, ALDOA, PDGFB, PLAUR, ZFP36, PRKCA, KDM3A, CP, MYH9, GRHPR, SERPINE1, IL6, MAP3K1, PKP1, INHA, SRPX, TPI1, SLC2A1, P4HA1, STBD1, DPYSL4, DTNA, LXN, NCAN, NDST1, CCNG2, PFKL, CDKN1C, KLF7, B4GALNT2, MT1E, SLC25A1, PPP1R15A, KLF6, TPST2, TGM2, PDK3, SLC6A6, SDC2, PHKG1, ADORA2B, BTG1, SIAH2, GPC4, P4HA2, CCN1, GYS1, TGFB3, PAM, FOSL2, CHST3, EFNA1, TES, PNRC1, ADM, RRAGD, FAM162A, BCL2, TIPARP, ANKZF1, HK1, AKAP12, HACL2

Column: 42003_2023_5668_MOESM4_ESM.xlsx-Geneset_list-Unnamed_4
Caption: profiles of 408 muscle invasive and/or metastatic urothelial bladder carcinoma samples from the TCGA (TCGA-BLCA)**2**  Supplementary Data 2
Genes (87): BCL2, PRKAR2B, PIK3CG, BCL2L1, IL1RAP, PIK3R2, IL1B, PIK3R5, TNFSF10, TP53, PIK3CD, TNFRSF1A, CASP7, TNFRSF10A, TNFRSF10D, AKT1, PPP3CA, TNFRSF10B, PPP3R2, PIK3CB, BIRC2, PRKACB, TRADD, IRAK4, CASP10, PPP3CB, PPP3R1, ATM, PIK3CA, IRAK3, CHUK, CASP6, PRKAR1B, CHP1, NFKB1, PRKAR1A, AKT3, CASP9, AKT2, CASP8, XIAP, NGF, IKBKG, IL1A, BAD, IKBKB, FAS, CAPN2, EXOG, MYD88, RELA, ENDOG, ENDOD1, PIK3R3, CASP3, IL3RA, MAP3K14, IRAK2, PRKACA, TNFRSF10C, TRAF2, AIFM1, CAPN1, CFLAR, BID, IL3, NFKBIA, IRAK1, CSF2RB, FADD, PRKAR2A, PIK3R1, DFFB, NTRK1, PPP3CC, PRKX, APAF1, CYCS, TNF, DFFA, IL1R1, BIRC3, PRKACG, FASLG, RIPK1, CHP2, BAX

Column: 42003_2023_5668_MOESM4_ESM.xlsx-Geneset_list-Unnamed_5
Caption: profiles of 408 muscle invasive and/or metastatic urothelial bladder carcinoma samples from the TCGA (TCGA-BLCA)**2**  Supplementary Data 2
Genes (124): CDC14A, CDC20, TGFB2, MDM2, SMC1A, YWHAZ, RBL2, CDKN1C, CDC45, CDC25C, PCNA, ANAPC11, ANAPC1, TP53, BUB3, ORC3, STAG2, CDK4, CREBBP, ANAPC4, CCNH, PTTG1, ORC5, ESPL1, ZBTB17, ANAPC13, MYC, CDK1, PRKDC, SMC1B, SFN, RAD21, CDC7, ATM, CDK2, MCM7, CCNE1, CDC23, SMAD2, RB1, ORC1, TTK, E2F1, MCM3, YWHAG, CDC26, CDKN2D, ANAPC10, GADD45B, CCNA2, CDK7, E2F2, CCND1, CCND3, TFDP1, YWHAE, CCNB2, ORC4, GADD45A, WEE1, MCM5, GSK3B, E2F3, ORC2, YWHAQ, CCNB1, SMAD3, MCM6, ORC6, RBX1, HDAC2, TGFB1, HDAC1, RBL1, CDKN2C, CCNB3, E2F4, CDC27, SMAD4, MCM4, ABL1, ANAPC2, ATR, TFDP2, MAD1L1, CDC25A, SMC3, BUB1B, ANAPC7, STAG1, CCNE2, CDC16, CHEK2, MCM2, CUL1, TGFB3, CDKN2A, CHEK1, CDC25B, BUB1, MAD2L1, CDKN1B, FZR1, CDKN1A, SKP2, CDK6, DBF4, CDKN2B, SKP1, PLK1, CDC14B, YWHAB, CCNA1, EP300, YWHAH, MAD2L2, E2F5, GADD45G, CDC6, WEE2, PTTG2, ANAPC5, PKMYT1, CCND2

Column: 42003_2023_5668_MOESM4_ESM.xlsx-Geneset_list-Unnamed_6
Caption: profiles of 408 muscle invasive and/or metastatic urothelial bladder carcinoma samples from the TCGA (TCGA-BLCA)**2**  Supplementary Data 2
Genes (28): MUS81, RAD51, RAD51B, POLD4, RPA2, NBN, RPA4, XRCC2, EME1, RAD50, BLM, SEM1, RAD54B, RAD52, TOP3B, SSBP1, RAD51D, RPA3, RPA1, POLD2, BRCA2, RAD51C, XRCC3, RAD54L, POLD1, TOP3A, MRE11, POLD3

Column: 42003_2023_5668_MOESM4_ESM.xlsx-Geneset_list-Unnamed_7
Caption: profiles of 408 muscle invasive and/or metastatic urothelial bladder carcinoma samples from the TCGA (TCGA-BLCA)**2**  Supplementary Data 2
Genes (21): NES, EZH2, POU5F1, NANOG, CTNNB1, MYC, PROM1, LGR5, NOTCH1, KDM5B, ABCG2, ZFP42, ZSCAN4, SOX2, EPAS1, TWIST1, CD44, CD34, KLF4, BMI1, HIF1A

Column: 42003_2023_5668_MOESM4_ESM.xlsx-Geneset_list-Unnamed_8
Caption: profiles of 408 muscle invasive and/or metastatic urothelial bladder carcinoma samples from the TCGA (TCGA-BLCA)**2**  Supplementary Data 2
Genes (133): CADM1, PTPRM, PDCD1LG2, ITGAV, CTLA4, SDC4, CDH2, SDC2, CD2, NEGR1, ITGB1, HLA-DMA, PECAM1, ITGB8, CNTNAP2, PDCD1, CD40, MAG, NRXN2, CD40LG, CD8A, NCAM2, ITGA9, CLDN18, CLDN22, CLDN2, CLDN1, ICOSLG, CD22, CD86, VCAM1, HLA-DRB3, SELE, ITGAM, HLA-DRA, F11R, HLA-DQA1, SIGLEC1, CDH5, CLDN9, NECTIN1, NRCAM, CLDN14, ITGA4, CLDN23, JAM3, HLA-C, ICAM3, SELPLG, ITGB7, CLDN7, ICAM2, HLA-F, ESAM, ITGB2, CD6, MPZL1, HLA-DMB, MADCAM1, CD58, CLDN6, CLDN3, GLG1, HLA-DOA, CD28, CDH4, HLA-DRB4, CD276, VCAN, PTPRC, SDC1, CLDN19, PTPRF, NLGN3, CADM3, CLDN8, CNTN1, NFASC, CLDN10, CLDN20, CLDN5, CLDN17, CD80, NLGN4X, HLA-DRB5, CNTNAP1, NLGN1, HLA-DPB1, PVR, CLDN16, HLA-G, HLA-DQA2, CDH1, CD274, CDH15, HLA-DPA1, SELL, HLA-A, NEO1, HLA-DOB, CD4, CLDN11, ITGAL, HLA-E, SELP, JAM2, SDC3, L1CAM, CLDN15, NRXN3, CD34, HLA-DQB1, CDH3, NRXN1, MPZ, NECTIN3, HLA-B, ALCAM, OCLN, CNTN2, NLGN2, CD8B, NCAM1, SPN, ICAM1, CD226, HLA-DRB1, CLDN4, ITGA6, NECTIN2, CD99, ITGA8, ICOS
